Paper: PMC8988468
Gene lists read by software from the paper's tables and supplementary files (Rummagene). Names were converted to human gene symbols, whatever the organism studied; row order is not kept.

Column: v1.xml-Table_1-Locus
Genes (7): ACP1, FCGR2A, FCGR3A, GPR65, IL10, ITGB3, PTPRJ
